Paper: PMC13003736
Gene lists read by software from the paper's tables and supplementary files (Rummagene). Names were converted to human gene symbols, whatever the organism studied; row order is not kept.

Column: v1.xml-Table_1-oGPCR
Genes (19): GPR101, GPR119, GPR12, GPR132, GPR161, GPR174, GPR21, GPR26, GPR3, GPR39, GPR4, GPR52, GPR6, GPR61, GPR62, GPR65, GPR68, GPR78, GPR83
